Paper: PMC7027194
Source: Rummagene, which extracts columns of genes from supplementary tables. Genes are given as human symbols even where the study used another organism, and not in the table's order.

Column: Table_1.xlsx-Supplementary_table_S1-gene_symbol
Caption: we identified 585 lncRNAs and 927 PCGs correlated with overall gastric cancer survival ( **Supplementary Table S1**)  Click here for additional data file
Genes (1401): AADAC, ABCA1, ABCA2, ABCA6, ABCB4, ABCB5, ABCG1, ABO, ABRACL, ABRAXAS1, ACAP3, ACBD5, ACKR3, ACO2, ACOT1, ACOT2, ACSL6, ACSS3, ACTR3B, ACTRT1, ACVR1, ADAM10, ADAM18, ADAM23, ADAM7, ADAMTS1, ADAMTS10, ADAMTS12, ADAMTS16, ADAMTS18, ADAMTS2, ADAMTS6, ADAMTS7, ADAMTS9, ADCYAP1R1, ADGB, ADGRF4, ADGRG3, ADGRG5, ADPRH, ADRA1B, ADRA1D, AEBP1, AFAP1L1, AFF1, AFF2, AFF3, AGT, AK1, AK4, AK5, AKAP12, AKAP4, AKAP8, AKR1B1, AKTIP, ALDH18A1, ALDH4A1, ALG1, ALG6, ALKBH1, ALKBH5, ANAPC2, ANGPT2, ANGPTL4, ANKRD13C, ANKRD22, ANKRD30B, ANKRD33, ANKRD45, ANKRD52, ANKRD53, ANKRD6, ANO4, ANTKMT, ANTXR1, ANXA5, ANXA9, AP3D1, APCS, APH1B, APLP2, APOA5, APOD, AQP3, ARHGAP11B, ARHGAP19, ARHGEF17, ARHGEF19, ARHGEF39, ARK2C, ARL9, ARMC9, ARMCX1, ARMCX2, ASB13, ASGR2, ASPA, ASPN, ASPNAT, ASTN1, ATG4D, ATP11C, ATP13A1, ATP1B2, ATP2B3, ATP5PB, ATP8A2, ATP8B2, ATXN1, AVP, AVPR1A, AVPR2, AXL, B4GALNT3, BACH2, BATF2, BBC3, BBS10, BCHE, BCL2L14, BICC1, BICDL1, BICRA, BIN3, BLMH, BMP8A, BMPR1B, BNIP2, BOC, BOLA2, BORA, BPIFC, BPNT2, BRCC3, BRF2, BRSK2, BSDC1, BSPRY, C10orf90, C19orf25, C1QL2, C1QTNF3, C1QTNF4, C1orf162, C1orf167, C2CD4D, C3orf62, C5AR1, C8B, C8orf48, C8orf82, CACNA1I, CACNA2D3, CACNG4, CACTIN, CALCR, CALD1, CALHM5, CALML6, CALU, CALY, CAMK2A, CAMKV, CAMSAP2, CAND2, CAPN15, CARNS1, CASD1, CASKIN1, CASP6, CASP7, CAST, CAV1, CAVIN1, CBLN4, CBX8, CBY3, CC2D1A, CC2D2A, CCAR2, CCDC136, CCDC174, CCDC178, CCDC185, CCDC198, CCDC77, CCDC80, CCDC88A, CCN2, CCN4, CCN5, CCNO, CCPG1, CCSER2, CD109, CD300LG, CD46, CD82, CDC25A, CDC37, CDC42EP5, CDCA5, CDH11, CDH13, CDH6, CDK14, CDO1, CDR2, CEP55, CEP78, CEP85, CEPT1, CES3, CES5A, CFAP157, CFAP206, CFAP300, CFAP73, CFHR1, CGB2, CGB5, CGB8, CHAF1A, CHCHD10, CHMP7, CHRFAM7A, CHST1, CHSY3, CIMAP1D, CKMT1B, CLBA1, CLDN11, CLDN23, CLDN6, CLDN9, CLEC1A, CLMP, CLRN3, CLSPN, CLTCL1, CMKLR2, CMTM3, CNDP2, CNGB1, CNKSR3, CNTN1, CNTNAP1, COG6, COL10A1, COL14A1, COL15A1, COL24A1, COL4A1, COL4A5, COL5A2, COL6A2, COLEC11, COMMD10, COMMD7, COXFA4L2, CPA6, CPAMD8, CPLX4, CPNE6, CPNE8, CPT1C, CPVL, CPZ, CRCT1, CRHR1, CRISPLD2, CRMP1, CRP, CRTAC1, CRYAA, CRYBB2, CSMD2, CSNK1G2, CSNK2A2, CSRNP1, CST4, CST5, CTDSP1, CTHRC1, CTNNAL1, CTPS1, CTXND1, CUL4A, CWC25, CXCR4, CXorf49, CXorf49B, CXorf51B, CYB5R5, CYP19A1, CYP27C1, CYP2U1, CYP46A1, CYP4A22, CYP4X1, CYP4Z1, CYS1, CYTL1, DAB2, DAB2IP, DAO, DAZ2, DCAF15, DCBLD2, DCLK1, DCLK2, DCLRE1B, DCN, DCPS, DDIT4L, DDO, DDR2, DDX39A, DDX6, DEFB113, DEGS2, DENND2D, DENND5A, DERA, DGCR8, DGKB, DGKI, DHRS1, DKK1, DLC1, DMP1, DNAJC1, DNAJC12, DNM2, DOCK3, DOK4, DOK6, DOT1L, DPH2, DPH3, DPP3, DPP9, DPYSL4, DRD4, DUSP1, DUSP3, DYNC1I1, DYNLT5, DZIP1, DZIP1L, E2F2, E2F8, EBF2, EBF3, ECM2, ECSIT, ECT2, EDAR, EDIL3, EDNRA, EFEMP2, EGF, EGFLAM, EHMT1, EIF1AD, EIF1AY, EIF2S3, EIF3G, EIF4G2, EIF5A2, ELANE, ELAPOR2, ELFN1, ELOVL1, ELOVL2, EMB, EMP1, ENGASE, ENTPD2, ENTPD8, ENTR1, EPB41L4B, EPDR1, EPHB3, EPM2A, EPM2AIP1, ERCC6L, ERCC8, ERRFI1, ESPL1, EVX2, EYA1, EYA4, EZH2, F5, F7, FAAH, FAAH2, FAM114A2, FAM120C, FAM124B, FAM133B, FAM162B, FAM180A, FAM20A, FAM216B, FAM241A, FAM24A, FAM25A, FAM53B, FAP, FARSA, FAT3, FAT4, FBLN5, FBN1, FBN3, FBXL2, FEM1A, FEN1, FEZ2, FGB, FGD1, FGF1, FGF14, FGF5, FGFBP1, FGL1, FHL3, FKBP5, FKBP6, FKBP7, FLRT2, FMC1-LUC7L2, FMO1, FMOD, FNDC1, FNDC4, FOXQ1, FREM1, FRG2, FRMD6, FRMD7, FSTL3, FTO, FXYD2, FZD7, FZR1, GABARAPL2, GABRA3, GABRA6, GABRQ, GAGE12J, GAK, GALNT13, GASK1B, GATD3, GCDH, GCNT4, GDPD4, GEMIN5, GEN1, GFAP, GFRA2, GGT5, GH2, GHR, GINS4, GJA1, GK2, GLE1, GLIS3, GLP2R, GLT8D2, GLUD2, GMEB1, GMPPA, GNA11, GNA12, GNA13, GNGT1, GOLGA6L2, GOLGA6L22, GOT1L1, GPATCH3, GPC3, GPIHBP1, GPR135, GPR142, GPR173, GPR176, GPR180, GPR26, GPR4, GPR42, GPRC6A, GPX1, GPX3, GPX4, GPX8, GRAMD1B, GRB10, GRB14, GREB1L, GRID1, GRIN2A, GRK6, GRP, GSDMD, GSTK1, GSTM4, GSTM5, GTPBP6, GTSE1, GUCY1A2, GULP1, H2AC12, H2AC19, HAS2, HBE1, HBG1, HECW1, HES5, HFM1, HIGD1B, HMG20B, HNRNPM, HOXD1, HOXD11, HOXD12, HOXD13, HOXD3, HP, HPDL, HSD17B3, HSFX1, HSFY2, HSPB2, HTR1A, HTR1F, HTR2A, HTR7, HTRA3, HYCC1, HYDIN, ID1, IDE, IDH2, IDS, IER5, IFFO2, IFNA10, IFNA14, IFNA17, IFNA2, IFNA4, IFNW1, IFTAP, IGFBP1, IGFBP7, IGSF11, IGSF21, IL17RA, IL1RAP, IL27RA, IL6, ILDR2, INAFM2, INCENP, INHBA, INHBB, INSR, INTS5, IPPK, IQCB1, IQCC, IQCJ, IRAG1, IRAK1, IRX6, ITGA5, ITGAV, ITIH3, ITIH4, ITIH5, ITPRIP, ITSN1, JADE3, JAKMIP1, JAM2, JAM3, JARID2, JCAD, KAZALD1, KBTBD2, KCND2, KCNE4, KCNN2, KCNQ1, KCNQ3, KCNT2, KCTD16, KDM4C, KDM5C, KEAP1, KIAA1755, KIF24, KIF2C, KIFAP3, KLC2, KLF7, KLF9, KLHDC2, KLHDC7A, KLHL1, KLHL30, KLHL41, KLHL7, KRAS, KRT79, KRT85, KRTAP13-3, KRTAP19-1, KRTAP2-2, KRTAP2-3, KRTAP20-1, KRTAP20-3, KRTAP21-1, KRTAP24-1, KRTAP5-11, KRTAP8-1, KTI12, L3MBTL2, L3MBTL3, LAMA4, LAMP5, LAMTOR5, LANCL2, LARP4, LATS2, LBH, LBP, LCE2B, LCE2D, LCN1, LDB2, LDLRAD4, LENG9, LEPROT, LGALS9B, LGR6, LHFPL2, LHFPL6, LHX6, LIAS, LIMS1, LIMS2, LIN7A, LMNB2, LMNTD1, LMOD3, LOX, LOXL2, LPCAT4, LPIN1, LPL, LRAT, LRCH2, LRCOL1, LRFN1, LRFN5, LRP1, LRP1B, LRRC17, LRRC24, LRRC26, LRRC32, LRRC34, LRRC45, LRRC61, LRRC70, LRRC9, LRRTM3, LSS, LTBP1, MAB21L2, MAGEC3, MAGED4, MAGED4B, MAGEE2, MAGEL2, MAMDC4, MAP1LC3B, MAP2, MAP2K2, MAP4K4, MAP4K5, MAP6, MAPK14, MAPK4, MATN3, MAU2, MBL2, MBNL1, MC5R, MCAT, MCEMP1, MCHR1, MDGA2, ME2, MED18, MED22, MED30, MEF2A, MEI4, METTL2A, MFAP2, MFAP3L, MFAP4, MFGE8, MFSD12, MIB1, MICAL2, MICB, MID2, MIP, MKNK2, MLEC, MMD, MMP17, MMP8, MOCS1, MPND, MPO, MPP3, MPP4, MRGPRX1, MROH2B, MROH7, MRPL49, MRPS31, MSH2, MSI2, MTHFR, MTPAP, MTX3, MXRA8, MYCBP, MYH1, MYH14, MYH4, MYH7B, MYL10, MYL4, MYO1A, MYO1H, MYO5A, MYO5C, MYOM3, NAALAD2, NACAD, NADSYN1, NALCN, NAP1L2, NAP1L3, NAV3, NCAM2, NCAPG2, NCLN, NDC1, NDN, NECAB1, NEFL, NELFB, NF2, NFIL3, NGF, NHSL2, NIBAN2, NID1, NID2, NINL, NKAIN2, NKAIN4, NKX2-3, NLGN4X, NME5, NMNAT1, NMNAT2, NMT1, NOP14, NOP9, NOS1AP, NOTCH1, NOTCH3, NOVA1, NOXA1, NPAS3, NPDC1, NPY1R, NR1D1, NREP, NRG3, NRP1, NRSN2, NT5E, NTAN1, NTF3, NTM, NTMT1, NTNG1, NUAK1, NUBP2, NUDC, NUDT11, NUP153, NUP50, NUP85, NXT2, ODAD1, ODAD4, OLFM3, OLFML2A, OLFML2B, ONECUT1, OPLAH, OPN1MW, OPN1SW, OR10A5, OR10G4, OR10G9, OR10J1, OR13C9, OR13G1, OR1C1, OR2B6, OR2G2, OR2G6, OR2J2, OR2J3, OR2L3, OR2M2, OR2M5, OR2T1, OR2T12, OR2T27, OR2T5, OR2W3, OR4A5, OR4D11, OR4K15, OR4N5, OR4S1, OR51A2, OR51G2, OR51S1, OR52A5, OR52M1, OR5D16, OR5K2, OR5M3, OR5P3, OR6C68, OR6K3, OR6N1, OR8D4, OR8I2, OSBPL1A, OSBPL8, OVOL2, P4HA3, PALMD, PAPPA, PAPPA2, PARP10, PARVA, PASD1, PASK, PAXIP1, PCDH11Y, PCDH17, PCDH7, PCDHA11, PCDHA12, PCDHAC1, PCDHB12, PCDHB16, PCDHB2, PCDHB4, PCDHB5, PCDHB6, PCDHGA10, PCDHGA4, PCDHGB7, PCF11, PCNX3, PCOLCE2, PCYT1B, PDE10A, PDE1B, PDE2A, PDE5A, PDE9A, PDGFD, PDGFRB, PDGFRL, PDHA2, PDK4, PDPN, PDSS1, PDZD4, PDZRN3, PER1, PES1, PEX14, PEX5, PFDN1, PGAP2, PGAP6, PGF, PGM2, PHF12, PHKG1, PHLDB3, PHYHIP, PHYHIPL, PI15, PIANP, PIAS4, PICALM, PICK1, PIDD1, PIH1D2, PIK3C2A, PIM1, PIP4P2, PITPNM1, PITX2, PJA2, PKD1L1, PKD2, PKIA, PKMYT1, PKNOX2, PLA2G4D, PLA2R1, PLAAT2, PLAC1, PLAT, PLBD2, PLCB1, PLCL1, PLCXD3, PLEKHJ1, PLEKHS1, PLG, PLIN2, PLLP, PLOD2, PLPPR4, PLXNB2, PNMA1, PNMA2, PNPLA3, POF1B, POLL, POLM, POLQ, POLR1A, POLRMT, POSTN, POTEB3, POTEI, POTEM, POU2F3, POU6F1, POU6F2, PPDPFL, PPIAL4D, PPM1E, PPP1R16A, PPP1R1A, PPP1R1C, PPP1R3B, PPP1R3D, PPP2R3C, PRDM14, PRDM9, PRKCSH, PRKD1, PRL, PRPF3, PRR15L, PRR5, PRR9, PRRT4, PRSS23, PRTG, PRXL2B, PSD3, PSD4, PTCHD4, PTGFR, PTH1R, PTPDC1, PTPN14, PTPN23, PTPN6, PTPRD, PTPRN2, PTPRQ, PTRH1, PTTG1IP, PWP2, PWWP3B, PXDN, PYGO1, QKI, RAB34, RAB8B, RAB9B, RAD23A, RAI14, RAMP1, RANGAP1, RAPGEF5, RARA, RARG, RASAL1, RASD2, RASSF8, RBM15, RBM28, RBM38, RBM47, RBM48, RCVRN, REEP3, RENBP, REPIN1, RERG, REXO1, REXO4, RFX4, RGPD5, RGPD6, RGS1, RGS14, RGS17, RGS2, RGS3, RGS4, RGS5, RHBDD3, RHOT2, RIMS2, RMI1, RNASE13, RNF152, RNF166, RNF182, RNF217, RPS24, RPS4Y2, RPS6KA1, RPS6KA6, RPS6KB2, RRH, RSPH10B, RSPH3, RSPH4A, RTL1, RTL4, RTL9, RTN4, RTP1, RUNDC1, RXRG, S100A12, S100A5, S100Z, SACK1G, SACK1H, SAMD1, SAMD14, SAMD15, SAXO3, SCCPDH, SCG2, SCN9A, SCRIB, SCRN1, SCRN2, SCTR, SCUBE2, SDSL, SEC16A, SEC23A, SEC24C, SELE, SELENOM, SELL, SEMA5B, SENP1, SENP2, SERPINA3, SERPINA5, SERPINE1, SETBP1, SFPQ, SFXN4, SGCE, SH3BGRL, SH3BP1, SHANK1, SHCBP1, SHISA2, SHOX2, SHQ1, SIK1, SIRT6, SIX5, SKAP1, SKIL, SLC16A7, SLC22A17, SLC22A4, SLC24A2, SLC25A15, SLC2A3, SLC35A2, SLC35A3, SLC35E4, SLC35F1, SLC36A4, SLC39A10, SLC45A4, SLC4A2, SLC52A3, SLC68A1, SLCO1A2, SLITRK2, SMAD6, SMCR8, SMIM10, SMIM23, SMIM3, SMPD3, SMYD3, SNAI1, SNAP25, SNCA, SNCB, SNCG, SNRPC, SNTG1, SNURF, SNX29, SOCS3, SOHLH1, SORCS2, SOX5, SOX7, SP100, SPAAR, SPANXB1, SPARC, SPATA45, SPATA6L, SPIN1, SPINK14, SPIRE1, SPMAP2, SPON2, SPRED1, SPRED3, SPRY1, SPX, SRMS, SRPX2, SRRT, SRSF7, ST6GALNAC4, ST8SIA6, STARD8, STC1, STEAP4, STEEP1, STIL, STK24, STK32A, STON2, STX1A, STXBP4, STYK1, SUGCT, SUGP1, SUGT1, SURF4, SUSD5, SVEP1, SWSAP1, SYN1, SYN2, SYNGAP1, SYNPR, SYPL2, SYT12, SYT14, SYT15, SYT4, SYT9, TACC1, TADA2B, TAF5, TAF6L, TAFA3, TAMALIN, TAOK1, TBC1D30, TBC1D31, TBC1D3G, TBX18, TCEAL5, TCEAL7, TCF7L1, TCN2, TDRP, TEDC2, TENM3, TENM4, TET1, TEX15, TEX36, TEX47, TF, TFPI, TFPI2, TGFB2, TGFBR1, TGM2, THBS1, THEM4, THEM5, THOC2, THOP1, THPO, THSD7A, THSD7B, TICRR, TIMP2, TIPE3, TJP1, TM4SF18, TMEM102, TMEM132E, TMEM164, TMEM17, TMEM171, TMEM179, TMEM192, TMEM200A, TMEM218, TMEM240, TMEM259, TMEM270, TMEM88, TMSB15A, TMTC1, TNFAIP2, TNFRSF18, TNFSF4, TNK1, TNMD, TNNI3K, TNP1, TOE1, TPP1, TPST1, TRA2B, TRAF2, TREML4, TRIM25, TRIM26, TRIM29, TRIM31, TRIM39, TRIM55, TRIM58, TRIM6, TRIM65, TRMT1, TRO, TRPC3, TRPC6, TSC1, TSC22D4, TSHZ3, TSLIG3C, TSPAN17, TSPAN18, TSPO, TTC23, TTC29, TTC9C, TTF1, TTF2, TTLL12, TTYH2, TUBB3, TUBB4A, TUSC3, TXNDC2, TYK2, UBE2Q2, UBE3A, UBQLN4, UCN3, UGT2B10, UGT2B4, UHRF1, UNC119B, UPK1B, USP1, USP17L3, USP26, UTF1, UTP14C, UVSSA, VASN, VCAN, VEGFC, VEZT, VGLL3, VIPAS39, VMO1, VPS37B, VPS41, VPS53, VSTM2L, VWA5B1, WBP2, WDFY3, WDR17, WDR26, WDR35, WDR62, WFIKKN2, WNK3, WNT7A, XKR3, XPA, XRCC6, YIPF1, YJU2, YPEL4, ZBTB10, ZBTB16, ZBTB5, ZBTB7A, ZBTB7B, ZC2HC1A, ZC3H12C, ZC3H7B, ZCCHC12, ZDHHC19, ZEB1, ZFHX3, ZFHX4, ZFP1, ZFPM2, ZFR, ZFYVE27, ZIC1, ZIM2, ZNF101, ZNF121, ZNF143, ZNF22, ZNF282, ZNF300, ZNF331, ZNF334, ZNF365, ZNF408, ZNF423, ZNF436, ZNF443, ZNF462, ZNF471, ZNF483, ZNF490, ZNF519, ZNF557, ZNF562, ZNF727, ZNF823, ZNF878, ZNF883, ZNF99
